Paper: PMC10150516 (part 1 of 10)
Source: Rummagene, which extracts columns of genes from supplementary tables. Genes are given as human symbols even where the study used another organism, and not in the table's order.

Column: 13073_2023_1179_MOESM4_ESM.xlsx-cell-Gene
Caption: integrating scRNA-seq and snRNA-seq datasets to compare INS gene expression patterns (Figs. 1B and **4**)  Additional file 4: Data S3. Differentially expressed genes in the different human β-cell subclusters from the integrated, scRNA-seq and snRNA-seq in vitro studies and the snRNA-seq in vivo studies
Genes (1159): AAK1, ABCC8, ABHD12, ABI2, ACADVL, ACLY, ACOT13, ACOX1, ACTB, ACTG1, ACTN4, ACTR3, ADCYAP1, ADD1, ADM, AEBP2, AFF4, AGPAT2, AGT, AHI1, AK3, AKAP12, AKAP13, AKAP9, ALDH1A1, ALDH2, AMD1, ANKH, ANKRD11, ANKRD12, ANP32B, ANXA2, ANXA4, AP1G1, AP2S1, AP3S1, APOBEC2, APOH, APP, APRT, ARF1, ARF5, ARFGEF3, ARG2, ARGLU1, ARHGAP18, ARHGAP5, ARHGDIA, ARHGEF12, ARID1B, ARL1, ARL2, ARL4C, ARL6IP1, ARL6IP5, ARL8B, ARPC1B, ARPC2, ARPC3, ARPC4, ARPC5, ARRDC3, ARRDC4, ASAP1, ASCC3, ASCL2, ASH1L, ASPH, ATF3, ATF4, ATL3, ATM, ATOSA, ATOX1, ATP11B, ATP13A3, ATP1A1, ATP1B1, ATP1B3, ATP2A2, ATP2A3, ATP2B1, ATP5F1A, ATP5F1C, ATP5F1E, ATP5IF1, ATP5MC3, ATP5ME, ATP5MF, ATP5MG, ATP5MJ, ATP5MK, ATP5PB, ATP5PD, ATP6V1C1, ATP6V1G1, ATRAID, ATRX, B2M, BACE2, BAG6, BBLN, BCAM, BCLAF1, BEX2, BHLHE40, BID, BLVRB, BMP5, BOD1L1, BRD2, BRI3, BSCL2, BSG, BTG1, BTG2, BZW1, C12orf75, C1QL1, C2CD4A, C2CD4B, C6orf62, CACNA1A, CACNA1D, CADPS, CALD1, CALR, CALU, CALY, CAMK2N1, CAMTA1, CANX, CAPRIN2, CAPZA1, CAPZB, CARHSP1, CARS1, CASR, CBX3, CCDC124, CCDC186, CCDC50, CCDC66, CCL28, CCNI, CCNL1, CCNL2, CCT2, CCT5, CD151, CD164, CD24, CD320, CD46, CD55, CD59, CD63, CDC42, CDC50A, CDH1, CDKN1A, CDKN1C, CEBPD, CELA3A, CEP68, CERS2, CFAP36, CFL1, CFLAR, CGGBP1, CHCHD1, CHCHD2, CHCHD5, CHCHD7, CHD2, CHD7, CHD9, CHGB, CHM, CHMP1B, CIAO2B, CIB1, CIRBP, CITED2, CKLF, CLDN4, CLIC1, CLK1, CLPS, CLU, CMPK1, CMTM8, CNTN1, COA1, COPRS, COPZ1, COX17, COX4I1, COX6B1, COX6C, COX7A1, COX7B, COX7C, COX8A, COXFA4, COXFA4L3, CPA1, CPA2, CPB1, CPD, CPE, CPEB4, CREBZF, CRH, CRIP2, CRK, CRYBA2, CRYBG3, CSKMT, CSRP1, CTDSPL2, CTNNA1, CTNNAL1, CTNNB1, CTNND1, CTRB1, CTRB2, CTRC, CTSB, CTSD, CTSL, CTSZ, CTTN, CYB5A, CYB5R3, CYCS, CYP2U1, CYSTM1, DARS1, DAZAP2, DBNL, DBP, DCDC2, DCUN1D1, DCXR, DDIT3, DDIT4, DDX17, DDX18, DDX3X, DDX5, DECR1, DEPP1, DESI1, DHRS2, DLK1, DNAJA4, DNAJB1, DNAJC1, DNAJC12, DNAJC15, DSG2, DSP, DST, DUSP1, DYNC1LI2, DYNLL1, DYNLT1, EDIL3, EEF1A1, EEF1A2, EEF1B2, EEF1D, EEF1G, EFHD2, EGFL7, EGR1, EIF2S2, EIF3E, EIF4A1, EIF4A2, EIF4E2, EIF4EBP1, EIF4G1, EIF5A, ELAPOR1, ELAVL4, ELF3, ELL2, ELOB, EMC10, ENO1, ENO2, ENPP2, ENY2, EPAS1, EPM2AIP1, EPN1, ERC1, ERGIC3, ERH, ERO1A, ERO1B, ERRFI1, ETFB, ETNK1, ETV1, EVA1B, EWSR1, EZR, F10, FABP5, FAIM, FAM107B, FAM120A, FAM50A, FAM53C, FAP, FARP1, FAU, FBXL5, FBXW7, FCGRT, FCHO2, FDFT1, FDPS, FDX1, FFAR4, FGFR1OP2, FIP1L1, FKBP11, FKBP1A, FKBP2, FKBP4, FLNB, FNDC3B, FOS, FOXA2, FOXP1, FTH1, FTL, FUS, FXYD2, FXYD3, FXYD5, FXYD6, G6PC2, GABARAP, GABRB3, GAD2, GADD45A, GADD45B, GADD45G, GANAB, GAPDH, GC, GCG, GCH1, GCLM, GCNT1, GDF15, GDI2, GFPT1, GGA2, GLG1, GLIS3, GLRX2, GLS, GLUL, GNAI1, GNAI2, GNAI3, GNAS, GNG10, GNG12, GNG5, GNL1, GNL3, GOLGA4, GOLGB1, GOLIM4, GOLM1, GPAA1, GPATCH2L, GPATCH8, GPBP1, GPX2, GPX3, GPX4, GRB2, GRIA2, GRIA3, GRN, GSK3B, GSN, GSTA1, GSTO1, GSTP1, GTF2A1, GTF2I, GTF3C6, GUK1, H1-4, H2AC25, H2AC6, H2AJ, H3-3A, H3-3B, H4C3, HADH, HDAC1, HDAC2, HDLBP, HERC1, HERC4, HES1, HEXA, HIF1A, HILPDA, HINT1, HLA-A, HLA-B, HLA-C, HLA-E, HMGB1, HMGB3, HMGCS1, HMGN3, HNRNPA0, HNRNPA1, HNRNPA2B1, HNRNPA3, HNRNPDL, HNRNPH1, HNRNPK, HNRNPM, HNRNPU, HOOK2, HOPX, HPS4, HSBP1, HSD17B14, HSP90AB1, HSP90B1, HSPA1A, HSPA5, HSPB1, HSPH1, HYAL2, HYOU1, IAPP, ICMT, ID1, ID2, IDI1, IDS, IER2, IER3, IFI27L2, IFI30, IFITM3, IFRD1, IFT25, IFT27, IGFBP2, IGFBP5, IGFBP7, IL32, IL6ST, ILF2, IMPA2, ING2, INS, INSIG1, INSM1, INTS6, IPMK, IQGAP1, IRX2, ISL1, ITGAV, ITGB1, ITM2B, ITM2C, ITPA, ITPR1, IVNS1ABP, JMJD1C, JPT1, JUN, JUNB, KANSL1, KCNK16, KCNMA1, KCTD12, KDELR1, KDELR2, KIAA0586, KIDINS220, KIF5C, KLC1, KLF6, KLHL24, KMT2A, KMT2E, KRT18, KRT19, KRT8, KRTCAP2, KRTCAP3, LAMP2, LAPTM4B, LCLAT1, LCN2, LDHA, LDHB, LDLR, LEPROT, LEPROTL1, LGALS1, LGMN, LIMA1, LIMCH1, LMBRD1, LMNA, LNPEP, LONP2, LOXL4, LPGAT1, LPP, LRP10, LRPAP1, LRRC59, LRRFIP1, LSM14A, LSM3, LSM7, LSR, LUC7L, LUC7L3, LYZ, MACF1, MACROH2A1, MAFA, MAFB, MAGED1, MAGED2, MAN1A1, MANF, MAP1B, MAP1LC3A, MAP2, MAP9, MAPK10, MARCKS, MARCKSL1, MATCAP1, MBNL2, MBTPS1, MCFD2, MCL1, MCRIP1, MDK, MEIS2, METRN, MIA2, MICOS10, MIDEAS, MIEN1, MINDY2, MIS18BP1, MLEC, MLH1, MLXIP, MLXIPL, MMP24OS, MMP7, MOB1B, MPC2, MRPL1, MRPL35, MRPL47, MRPL52, MRPL54, MRPS18A, MT-ATP6, MT-ATP8, MT-CO1, MT-CO2, MT-CO3, MT-CYB, MT-ND1, MT-ND2, MT-ND3, MT-ND4, MT-ND6, MT1E, MT1G, MT1H, MT1X, MT2A, MTERF2, MTMR7, MTUS1, MUC13, MVP, MXI1, MXRA7, MYEF2, MYL12A, MYL12B, MYL6, MYO10, MZT2B, N4BP2L2, NAA20, NACA, NAMPT, NCBP3, NDRG1, NDUFA1, NDUFA13, NDUFA3, NDUFA6, NDUFB1, NDUFB10, NDUFB2, NDUFB3, NDUFB6, NDUFB7, NDUFC1, NDUFS4, NDUFS5, NDUFV3, NECTIN3, NEUROD1, NF1, NHERF2, NICOL1, NKTR, NKX6-1, NMB, NME2, NMRK1, NOL3, NONO, NOP10, NOPCHAP1, NPC2, NPM1, NPTN, NPTX2, NPW, NPY, NR0B1, NR1H2, NR4A1, NR4A2, NRDC, NRXN1, NSA2, NSD3, NTPCR, NUCB1, NUCLEOLIN, NUDT4, NUFIP2, NUMA1, OLFM2, OLFM4, OST4, OTULINL, OXLD1, P4HA1, P4HB, PA2G4, PACSIN2, PAK3, PALLD, PAM, PAPPA2, PAPSS2, PARVA, PARVB, PAX6, PAXBP1, PCBP1, PCDH17, PCLO, PCM1, PCNX4, PCP4, PCSK1, PCSK2, PDCD4, PDCD5, PDE10A, PDE3B, PDHB, PDIA3, PDK3, PDK4, PDLIM5, PDS5B, PDX1, PDXDC1, PEBP1, PEG10, PERP, PET100, PFKFB2, PFN1, PGK1, PGR, PHPT1, PIK3C2A, PIN4, PKIB, PKM, PKN2, PLA2G1B, PLAC8, PLAGL1, PLCE1, PLCG2, PLCXD3, PLIN3, PLK2, PLOD2, PLSCR1, PNISR, PNLIP, PNMA1, PNN, PNRC1, POLR1H, POLR2J3, POLR2K, POLR2L, POMP, PPDPF, PPIA, PPIB, PPM1G, PPP1R10, PPP1R15A, PPP1R1A, PPY, PRDX1, PRDX2, PRDX5, PRDX6, PRKAR1A, PRMT1, PRMT2, PRNP, PRP4K, PRPF39, PRPF6, PRRC2B, PRRC2C, PRSS1, PRSS2, PRUNE2, PSAP, PSMA4, PSMA6, PSMA7, PSMB10, PSMB2, PSMB3, PSMB8, PSMD13, PSMD3, PSMD4, PSME1, PSME2, PTBP1, PTMA, PTP4A3, PTPRN, PTTG1IP, PUF60, PURA, PYURF, QKI, QSOX1, RAB11A, RACK1, RAF1, RALA, RAN, RANBP1, RAP1B, RASD1, RASGRF1, RB1CC1, RBBP6, RBM39, RBM6, RBM8A, RBP1, RBP4, RBX1, RCN1, RCOR3, REEP3, REG1A, REG1B, REG3A, RER1, RERE, REV3L, REXO2, RGS4, RHOA, RHOB, RHOBTB3, RIC3, RIOK3, RNASEK, RNF114, RNF181, RNF187, RNF19A, RNF8, RNMT, ROCK1, ROMO1, RPF1, RPL10, RPL10A, RPL11, RPL12, RPL13A, RPL14, RPL17, RPL18A, RPL22, RPL22L1, RPL23, RPL23A, RPL26, RPL27, RPL27A, RPL28, RPL29, RPL3, RPL30, RPL31, RPL32, RPL34, RPL35, RPL35A, RPL36, RPL36A, RPL37, RPL37A, RPL38, RPL39, RPL4, RPL41, RPL5, RPL7A, RPL8, RPLP0, RPLP1, RPLP2, RPN2, RPS12, RPS15, RPS15A, RPS18, RPS19, RPS2, RPS21, RPS23, RPS24, RPS25, RPS26, RPS27, RPS27L, RPS28, RPS29, RPS3, RPS3A, RPS4X, RPS4Y1, RPS5, RPS6, RPS6KA3, RPS7, RPS8, RPS9, RPSA, RRAGD, RRBP1, RSBN1L, RSRC2, RSRP1, RTN4, RUFY3, S100A10, S100A11, S100A6, SAFB2, SAMD11, SAT1, SCG2, SCG3, SCGB2A1, SCGN, SDCBP, SDF4, SDK1, SEC14L1, SEC24D, SEC62, SECISBP2, SEL1L, SELENOM, SELENOP, SEM1, SENP7, SERBP1, SERF2, SERINC1, SERPINA1, SERPINA3, SERPINB1, SERPINB6, SETD2, SETX, SF1, SF3B1, SF3B6, SFPQ, SGCE, SH3BGRL3, SHISA5, SHISAL2B, SHPRH, SKIL, SKP1, SLC22A17, SLC25A5, SLC25A6, SLC30A8, SLC36A4, SLC38A2, SLC38A4, SLC40A1, SLC5A3, SLC6A6, SLC7A2, SLF2, SLIRP, SMG1, SMIM22, SMIM24, SMOC1, SNF8, SNRNP70, SNRPB, SNRPD2, SNX29, SNX6, SOD1, SOD2, SON, SORL1, SORT1, SPAG9, SPART, SPATS2L, SPCS2, SPEN, SPINK1, SPINT1, SPINT2, SPP1, SPTAN1, SPTBN1, SRD5A1, SREK1, SRP14, SRRM1, SRRM2, SRSF10, SRSF11, SRSF2, SRSF3, SRSF5, SRSF6, SRSF7, SSR2, SST, STAG1, STAT3, STMN1, STMN2, STT3B, STUB1, STX16, STX1A, SUB1, SUCLG2, SUMF2, SURF2, SWAP70, SYNC, SYNCRIP, SYNE2, SYNGR2, SYT13, SYT7, TACC1, TAF13, TAF7, TAGLN2, TAGLN3, TALDO1, TAPBP, TBCA, TCEA1, TCEAL3, TCEAL9, TENT5A, TERF2IP, TET2, TGOLN2, TIA1, TIAL1, TIMP1, TJP1, TM4SF4, TM9SF3, TMA7, TMBIM1, TMBIM6, TMED6, TMED7, TMEM160, TMEM165, TMEM176A, TMEM176B, TMEM208, TMEM236, TMEM258, TMEM259, TMEM37, TMEM9, TMOD1, TMOD3, TMSB10, TMSB4X, TNFRSF12A, TNRC6B, TOMM20, TOMM7, TOP2B, TOR1AIP2, TOX4, TPI1, TPM1, TPM4, TPR, TRA2A, TRA2B, TRAPPC2L, TRIB1, TSC22D1, TSC22D3, TSPAN1, TSPAN13, TSPYL2, TTC14, TTC3, TTR, TUBA1B, TUBB, TUBB2B, TUBB4B, TUT4, TXN, TXNDC17, TXNIP, TYW3, U2SURP, UBA52, UBALD2, UBB, UBC, UBE2E1, UBE2G2, UBE2J1, UBE2N, UBE2R2, UBL5, UBXN1, UCHL1, UFM1, UGDH, UPF2, UQCC2, UQCR10, UQCR11, UQCRB, UQCRC1, UQCRH, UQCRQ, USP15, USP3, USP34, VAMP2, VAMP8, VAPA, VCP, VEGFA, VEGFB, VEZT, VGF, VIM, VMP1, VPS13C, VPS35, VPS36, VWA1, WAPL, WDFY3, WFDC2, WNT4, WSB1, WTAP, XRCC6, YBX1, YIPF6, YWHAE, YWHAH, YWHAZ, YY1, ZBED11, ZBTB10, ZBTB38, ZC3H6, ZFAND5, ZFC3H1, ZFP36, ZNF207, ZNF254, ZNF292, ZNF385D, ZNF395, ZNF483, ZNF638, ZNF706, ZNF791, ZNF83, ZRANB2

Column: 13073_2023_1179_MOESM4_ESM.xlsx-nuclear-Gene
Genes (1804): A1CF, AACS, ABCA10, ABCA2, ABCA3, ABCB1, ABCC8, ABCC9, ABCD3, ABCF1, ABHD3, ABL1, ABLIM1, ABLIM2, ABR, ABTB3, ACACA, ACACB, ACADVL, ACLY, ACOXL, ACP6, ACSL1, ACSM6, ACTB, ACTG1, ACTN1, ACTN4, ACTR3, ACTR3C, ACYP2, ADAM10, ADAM9, ADAMTS2, ADAMTSL2, ADD3, ADGRG5, ADGRV1, ADK, AEBP2, AFAP1, AFF1, AFG1L, AFTPH, AGAP3, AGBL4, AGFG1, AHCTF1, AHCYL1, AHCYL2, AIG1, AKAP13, AKAP17A, AKAP6, AKAP9, AKIRIN1, AKT3, ALCAM, ALDH1A1, ALK, ALOX5, AMACR, AMPH, AMZ1, ANAPC7, ANK2, ANKIB1, ANKRD18A, ANKRD6, ANKRD7, ANKS1B, ANKUB1, ANO10, ANXA4, ANXA5, ANXA7, AOPEP, AP1G2, AP3D1, APBA1, APCDD1L, APLP1, APLP2, APP, AQR, ARCN1, ARF1, ARF4, ARFGAP1, ARFGEF3, ARGLU1, ARHGAP44, ARHGEF11, ARHGEF12, ARHGEF28, ARHGEF9, ARID4A, ARL15, ARL17A, ARL5B, ARMCX3, ARMH1, ARPC2, ARPP19, ARVCF, ASAH1, ASAP1, ASB3, ASCC1, ASIC2, ASPH, ASXL3, ATF3, ATF4, ATF7IP2, ATG10, ATG7, ATN1, ATP13A3, ATP1A1, ATP1B1, ATP1B3, ATP2A2, ATP2A3, ATP2B1, ATP2B4, ATP6AP1, ATP6AP2, ATP6V0D1, ATP6V0E1, ATP6V1E1, ATP6V1G1, ATP8B1, ATRNL1, ATRX, ATXN1, ATXN3, AUTS2, B2M, B3GNT5, BABAM2, BACH2, BAG6, BAIAP3, BAZ2A, BBS9, BCAS2, BCAS3, BCAT2, BCL2L14, BCL6, BDP1, BEX1, BEX2, BHLHE40, BICC1, BICRAL, BLOC1S6, BLTP1, BLTP2, BMERB1, BMP5, BMPER, BNIP3, BPNT2, BRD2, BRD7, BRF1, BSG, BTAF1, BTBD9, BTG2, C11orf65, C1GALT1, C1QL1, C1QTNF7, C5orf15, C6orf89, C9orf72, CABLES1, CACNA1A, CACNA1B, CACNA1C, CACNA1D, CACNA2D1, CACNA2D2, CACNB2, CADM1, CADPS, CADPS2, CALCOCO2, CALD1, CALM1, CALM2, CALR, CAMK1D, CAMK2G, CAMK2N1, CAMKK1, CANX, CAPN13, CAPRIN1, CARMIL1, CASR, CASTOR2, CASZ1, CBLB, CBX4, CBX5, CBX6, CC2D2A, CCAR1, CCDC102B, CCDC158, CCDC171, CCDC186, CCDC30, CCDC47, CCDC50, CCDC7, CCDC88C, CCNI, CCNL1, CCNL2, CCNT2, CCNY, CCPG1, CCSER1, CCT3, CCT4, CCT6A, CCT8, CD164, CD2AP, CD46, CD55, CD59, CD63, CD81, CD99L2, CDC37, CDC42, CDC42BPB, CDC50A, CDH1, CDH10, CDH18, CDH2, CDH22, CDK10, CDK14, CDK6, CDK8, CDKAL1, CDRT4, CECR2, CELF2, CELF4, CEMIP, CENPC, CENPP, CEP126, CEP350, CERK, CFAP61, CFAP70, CHCHD6, CHD1, CHD2, CHD3, CHD4, CHD7, CHD8, CHGA, CHGB, CHIC1, CHIC2, CHKA, CHLSN, CHM, CHODL, CHRM3, CHST8, CHST9, CHTOP, CIRBP, CIROZ, CLASP2, CLCN5, CLEC16A, CLIC6, CLIP1, CLIP2, CLN8, CLPX, CLSTN1, CLTC, CLU, CLVS1, CMC2, CNIH3, CNKSR2, CNKSR3, CNTN4, CNTN5, CNTNAP5, COG7, COL27A1, COMMD10, COPB1, COPS2, COX7A2L, CPE, CPEB1, CPEB2, CPEB3, CPNE3, CPNE4, CPNE8, CPQ, CPT1A, CRACD, CRADD, CREB1, CREM, CRK, CRTC3, CRYBG3, CSAD, CSDE1, CSGALNACT1, CSNK1A1, CSNK1G2, CST3, CSTPP1, CTBS, CTNNA2, CTNNA3, CTNNB1, CTNND1, CTR9, CTSA, CTSB, CUX1, CYB5R3, CYLD, CYP51A1, CYSTM1, CYYR1, DAB1, DACH1, DACH2, DAG1, DAPK2, DCDC1, DCTN1, DCUN1D4, DDIT3, DDR1, DDRGK1, DDX17, DDX18, DDX21, DDX24, DDX27, DDX46, DDX5, DENND1A, DENND2A, DENND5B, DEPP1, DEPTOR, DEUP1, DGKB, DGKD, DGKG, DGKH, DGLUCY, DHRS7, DHX15, DHX36, DIAPH2, DIP2C, DIS3L2, DISP3, DLG2, DLGAP4, DLK1, DMD, DMGDH, DMTF1, DMXL1, DNAH12, DNAH14, DNAH5, DNAJA1, DNAJB9, DNAJC12, DNAJC5, DNAJC8, DNAJC9, DNM1, DNM3, DNMT1, DOCK10, DOCK3, DOP1B, DPH6, DPP6, DPP7, DPYD, DPYSL3, DRC8, DSCAM, DSCAML1, DSP, DSTN, DTNA, DTNBP1, DTWD2, DUT, DVL3, DYM, DYNC1H1, DYNC1I1, DYNC1LI2, ECHDC2, EDA, EDARADD, EDEM3, EEF1A1, EEF1D, EEF1G, EEF2, EEIG1, EEPD1, EFNA5, EGR1, EGR3, EIF1, EIF2B5, EIF3A, EIF3B, EIF3E, EIF4A2, EIF4B, EIF4G1, EIF4G2, EIF4G3, EIF5, EIF5B, ELAC2, ELAVL4, ELF3, ELL2, ELMO1, ELP4, EMC10, EML5, EML6, ENO1, ENO4, ENOSF1, ENPP2, ENTPD6, ENTREP2, EPAS1, EPB41, EPB41L1, EPB41L4A, EPCAM, EPN2, EPRS1, EPS8L2, ERC1, ERCC5, ERI3, ERLEC1, ERO1B, ERP29, ERRFI1, ESR1, ESR2, ESRRG, ESYT2, ETF1, ETFDH, ETNK1, ETV1, EVL, EXOC2, EXOC4, EXOC6B, EXOSC6, EXPH5, EYS, EZR, F11R, FAAH2, FAF1, FAM110B, FAM117A, FAM120B, FAM135B, FAM13A, FAM149A, FAM167A, FAM168A, FAM171A1, FAM177A1, FAM204A, FAM20C, FAM219A, FAM222A, FAM227B, FAM3C, FAM50A, FAM78B, FANCC, FAP, FAR1, FARP2, FARS2, FBXL13, FBXL2, FBXO17, FBXO32, FBXW4, FBXW5, FBXW8, FCHSD2, FDPS, FER, FERMT2, FFAR1, FGD4, FGF12, FGF14, FGFR1, FGGY, FHIP1A, FHIT, FILIP1L, FLNB, FMN1, FMN2, FMNL2, FMO5, FMR1, FN3K, FNIP2, FOCAD, FOS, FOSB, FOXA2, FOXJ3, FOXK1, FOXO1, FOXP2, FRAS1, FRMD4B, FRMPD4, FRS2, FSIP2, FSTL4, FSTL5, FTCD, FTH1, FTL, FTO, FUT8, FXYD2, FYN, G3BP2, GAB1, GABARAPL1, GABRB3, GAD2, GAK, GALK2, GALNT10, GALNT11, GALNT13, GALNT14, GALNT18, GAPVD1, GAREM1, GATAD1, GCG, GCGR, GCH1, GCK, GCLC, GDAP1, GDI1, GEM, GFM1, GFOD2, GGT7, GK5, GLCCI1, GLIPR1L1, GLIS3, GLP1R, GLRA1, GLRX, GLS, GMDS, GNA12, GNAI1, GNAO1, GNAS, GNAZ, GNG7, GNL3, GNS, GOLGA2, GOLGA3, GOLGA4, GOLGA8A, GOLGB1, GOLPH3, GPATCH8, GPC6, GPCPD1, GPHN, GPM6A, GPR137B, GPR158, GPSM1, GPX4, GRAMD2B, GRAMD4, GRB10, GREB1, GREM2, GRIA2, GRIA4, GRIN2A, GRIP1, GRM1, GRM4, GRN, GRSF1, GSDME, GSE1, GSN, GTF2I, GTF2IRD1, GTF3C1, GTPBP4, H2AZ2, H3-3B, HADH, HAP1, HDAC2, HDAC8, HDAC9, HDLBP, HDX, HECW2, HERC4, HERPUD1, HHAT, HIBCH, HIF1A, HIP1, HIP1R, HIPK2, HIPK3, HIVEP2, HIVEP3, HLA-A, HLCS, HLF, HM13, HMGCLL1, HMGCR, HMGCS1, HMGN1, HMGN2, HMGXB3, HNF4A, HNRNPA3, HNRNPC, HNRNPDL, HNRNPH3, HNRNPK, HNRNPU, HNRNPUL2, HOMER1, HOOK1, HOOK2, HOOK3, HPS1, HS6ST1, HS6ST2, HSF4, HSP90AA1, HSP90AB1, HSP90B1, HSPA12A, HSPA13, HSPA5, HSPA8, HSPD1, HSPH1, HYOU1, IAPP, IARS1, ICA1, ID4, IDI1, IER2, IGF1R, IGFBP7, IGSF11, IK, IKZF2, IL6ST, ILF3, ILRUN, IMMP2L, INPP4A, INPP4B, INS, INSIG1, INSR, INTS1, INVS, IP6K2, IPO7, IQCB1, IQCH, IQGAP1, IQSEC1, IQSEC3, IRF2BP2, IRS2, ISL1, IST1, ITFG1, ITGA1, ITGAV, ITGB1, ITM2B, ITM2C, ITPR1, ITPR2, ITPR3, ITPRID2, JAKMIP3, JARID2, JAZF1, JMY, JOSD1, JUN, JUNB, JUND, KANSL1, KAT6A, KATNA1, KATNIP, KBTBD2, KCNB2, KCND3, KCNG3, KCNH1, KCNH7, KCNIP1, KCNJ3, KCNK1, KCNK16, KCNK17, KCNMA1, KCNQ2, KCNQ3, KCTD1, KCTD16, KCTD8, KDM4C, KIAA1217, KIAA1328, KIF12, KIF13A, KIF26B, KIF5B, KIF5C, KIRREL3, KLC1, KLF12, KLF6, KLF7, KLHL1, KLHL29, KLHL5, KMT2B, KNDC1, KPNB1, KRAS, KRT8, KRTAP10-4, KSR2, KTN1, L3MBTL4, LAMA5, LAMB1, LAMP1, LAMP2, LARP4B, LASP1, LCA5, LDAH, LDLR, LDLRAD3, LDLRAD4, LEPR, LHFPL4, LIMA1, LIMCH1, LINGO2, LMAN1, LMCD1, LMNA, LMNTD1, LMO1, LMO2, LMO7, LNPEP, LONP2, LPIN1, LRFN2, LRFN5, LRMDA, LRPAP1, LRRC1, LRRC8D, LRRFIP1, LRRTM3, LRRTM4, LSAMP, LSG1, LUC7L3, LURAP1L, LUZP1, LYRM2, MACROD2, MAFB, MAGI2, MAK, MAMDC2, MAML2, MAML3, MAN1A1, MAN1C1, MAN2C1, MAP1A, MAP1LC3B, MAP2, MAP2K3, MAP2K5, MAP3K14, MAP3K4, MAP3K5, MAP7, MAP9, MAPK10, MAPK1IP1L, MAPK4, MAPK8, MAPKBP1, MAPRE1, MAPT, MARCKS, MARK1, MAST1, MAST4, MAT2A, MAX, MBD4, MBD5, MBNL2, MBNL3, MBOAT2, MCC, MCF2L2, MCL1, MCTP2, MCU, MCUB, ME1, ME3, MEAF6, MED1, MED27, MEIS2, MFHAS1, MFSD11, MGAT4C, MGAT5, MIA2, MICAL1, MICAL3, MICU1, MIDEAS, MIDN, MIPOL1, MIS18BP1, MLIP, MLXIPL, MMP16, MOB1B, MORF4L1, MORF4L2, MSI2, MSMO1, MSRA, MT-ATP6, MT-CO1, MT-CO2, MT-CO3, MT-CYB, MT-ND1, MT-ND2, MT-ND4, MT-ND5, MT-ND6, MTG1, MTMR12, MTMR7, MTMR8, MTR, MTSS1, MTUS1, MTUS2, MYH10, MYH14, MYH9, MYL6, MYO10, MYO15B, MYO18A, MYO1B, MYO1D, MYO1E, MYO3A, MYO9B, MYOM1, MYRFL, MYRIP, MYT1L, N4BP2, N4BP2L2, NAA15, NAALADL2, NACC2, NALCN, NALF1, NAMPT, NARS1, NAV2, NAV3, NBDY, NBEA, NBEAL2, NBR1, NCALD, NCAM1, NCBP3, NCKAP5, NCOA7, NCOR2, NDRG4, NDUFA13, NDUFA5, NDUFAF2, NDUFAF5, NDUFV3, NEBL, NECTIN1, NECTIN2, NECTIN3, NEDD9, NEGR1, NEK11, NEU1, NEURL1, NEUROD1, NEXMIF, NFASC, NFATC2, NFATC2IP, NFE2L1, NFIA, NFIL3, NFKB1, NFKBIZ, NHERF1, NIBAN1, NIPAL2, NKTR, NKX2-2, NLGN1, NLK, NME3, NMNAT2, NOL3, NONO, NOP56, NPAS3, NPAS4, NPC1L1, NPDC1, NPHP4, NPHS1, NPM1, NR0B1, NR1D2, NR3C1, NR3C2, NR4A1, NR4A2, NR4A3, NRG1, NRG2, NRG3, NRIP1, NRP1, NRXN1, NSD1, NSMCE2, NT5DC3, NTN1, NTNG2, NUBPL, NUCB1, NUCKS1, NUCLEOLIN, OAT, OAZ1, OCIAD1, OCLN, OCRL, ODC1, OGT, OLFM2, OPCML, OPRD1, ORC3, OSBPL6, OTUD7A, OTUD7B, OTULINL, OXR1, P4HA2, P4HA3, P4HB, P4HTM, PABPC1, PABPN1, PACSIN2, PAK3, PALLD, PALM2AKAP2, PANK3, PAPOLA, PAPPA2, PAPSS2, PARD3, PARD3B, PARG, PARP1, PATJ, PBX3, PCCA, PCDH17, PCDH7, PCMTD1, PCNT, PCNX2, PCSK1, PCSK1N, PCSK2, PDE10A, PDE3A, PDE3B, PDE4B, PDE4D, PDE5A, PDE8B, PDE9A, PDGFA, PDIA3, PDIA6, PDK3, PDK4, PDLIM5, PDXK, PDZD2, PDZD8, PDZRN3, PEAK1, PEBP1, PEG10, PELI2, PEMT, PEPD, PER1, PER2, PERP, PEX14, PEX5L, PFKP, PFN2, PGAP1, PGBD5, PGK1, PGR, PGRMC2, PHACTR2, PHF20L1, PHF21A, PHF6, PHIP, PHKA1, PHLPP1, PHTF2, PHYKPL, PI4KA, PILRB, PIR, PITPNC1, PITRM1, PJA2, PKD1, PKD2, PKIB, PKM, PLA2G4C, PLAGL1, PLCB1, PLCB4, PLCE1, PLCG2, PLCH2, PLCL2, PLCXD3, PLEC, PLEKHA6, PLEKHB2, PLK2, PLOD2, PLPPR1, PLSCR1, PLXNA2, PLXNB1, PLXNB2, PNN, POLR2B, POLR2J3, POU6F2, PPA1, PPARA, PPDPF, PPIG, PPIP5K2, PPL, PPM1E, PPM1G, PPM1H, PPM1L, PPP1R10, PPP1R12B, PPP1R12C, PPP1R14C, PPP2R1B, PPP2R2C, PPP4R2, PPT1, PRELID2, PREPL, PRH1, PRICKLE2, PRKAR1A, PRKAR1B, PRKCA, PRKCE, PRKCH, PRKD1, PRKDC, PRKN, PRMT2, PRMT9, PROX1, PRP4K, PRPF38B, PRPF40A, PRRC2C, PRSS23, PRUNE2, PSAP, PSD3, PSMD2, PTBP1, PTCHD4, PTGR1, PTH2R, PTMA, PTPN3, PTPN4, PTPRD, PTPRJ, PTPRK, PTPRN, PTPRN2, PTPRT, PUDP, PUM2, PVR, PWP1, PWWP3A, PYGB, QPCT, QTMAN, RAB11A, RAB11FIP1, RAB11FIP4, RAB12, RAB14, RAB15, RAB17, RAB28, RAB3GAP1, RAB3GAP2, RABGAP1L, RABGEF1, RABL6, RAD21, RAD51B, RADX, RAI1, RAI14, RALGAPA2, RALGPS1, RALGPS2, RALYL, RANBP2, RAP1A, RAP1GAP, RAP1GAP2, RAPGEF4, RAPH1, RASD1, RASGEF1B, RASGRF1, RASGRF2, RASSF8, RBCK1, RBFOX3, RBM10, RBM25, RBM26, RBM27, RBM47, RBP2, RBP4, RCAN2, RCOR1, REDIC1, REEP1, REEP5, RELL1, REPS1, RERE, RFFL, RFX3, RFX6, RGL1, RGS7BP, RGS9, RHBDL2, RHOA, RHOBTB3, RHOT2, RIC3, RIMBP2, RIMKLA, RIMS2, RIN2, RIN3, RNF115, RNF130, RNF150, RNF180, RNF213, RNF6, RNLS, RNPS1, ROBO1, ROBO2, ROR1, RORA, RORB, RPA3, RPH3AL, RPL13, RPL13A, RPL17, RPL18, RPL3, RPL37A, RPL6, RPLP0, RPLP1, RPS2, RPS21, RPS28, RPS3, RPS6KA2, RPSA, RRBP1, RSRC2, RTCB, RTF1, RTL1, RTN1, RUNX1T1, RYR2, S100PBP, SAMD11, SAMD12, SAMD3, SAMD4A, SAMD5, SAR1B, SARAF, SARM1, SASH1, SCAF11, SCAPER, SCD, SCD5, SCG2, SCG3, SCG5, SCGB2B2, SCGN, SCMH1, SCTR, SDCBP, SDF4, SDK1, SDK2, SEC11C, SEC14L1, SEC14L2, SEC16A, SEC22A, SEC62, SEMA4B, SEMA4D, SEMA6A, SEMA6D, SERBP1, SERGEF, SERINC1, SERINC3, SESN3, SET, SETBP1, SETX, SEZ6L, SEZ6L2, SF1, SF3B1, SF3B2, SFPQ, SFXN5, SGCB, SGCD, SGIP1, SGPP2, SH3BGRL, SH3KBP1, SH3RF1, SHC2, SHISA6, SHISAL2B, SHOC1, SIL1, SINHCAF, SIPA1L1, SIPA1L2, SKIL, SLC12A8, SLC16A12, SLC19A2, SLC22A17, SLC25A16, SLC25A25, SLC25A29, SLC25A37, SLC25A6, SLC2A13, SLC30A8, SLC35D4, SLC35F3, SLC35F4, SLC35F5, SLC37A1, SLC38A2, SLC38A4, SLC39A11, SLC3A2, SLC4A10, SLC60A2, SLC6A6, SLC7A1, SLC7A14, SLC7A2, SLC7A5, SLC7A8, SLC8A1, SLC9A7, SLC9A9, SLC9C1, SLCO3A1, SLCO5A1, SLX4IP, SMAD5, SMAD7, SMAD9, SMARCA1, SMARCA5, SMC3, SMOC1, SMURF1, SMYD3, SNAP91, SND1, SNED1, SNRNP200, SNTG1, SNTG2, SNU13, SNX29, SNX9, SOBP, SOCS6, SOD2, SON, SORBS1, SORL1, SOX5, SOX6, SPAG16, SPATA13, SPATS2L, SPCS2, SPECC1, SPECC1L, SPEN, SPIDR, SPINT2, SPIRE1, SPOP, SPP1, SPPL2B, SPTAN1, SPTB, SPTBN1, SPTBN4, SPTY2D1, SQLE, SQSTM1, SRBD1, SREK1, SRF, SRGAP2, SRGAP3, SRPRA, SRRM1, SRRM2, SRSF11, SRSF3, SRSF6, SSB, SSH2, SSR1, SSR4, SST, SSTR2, SSX2IP, ST13, ST3GAL3, ST3GAL5, ST3GAL6, ST6GALNAC5, STARD13, STAT1, STAT3, STAT4, STK33, STOX2, STPG2, STRADA, STX1A, STX3, STX8, STXBP5, STXBP5L, STXBP6, SUB1, SUGT1, SULF2, SUPT16H, SUPT20H, SUPT3H, SUPT5H, SUPT6H, SURF4, SUSD4, SUSD6, SUZ12, SVOP, SWT1, SYAP1, SYBU, SYNCRIP, SYNDIG1, SYNE2, SYNJ2, SYT1, SYT14, SYT16, SYT4, SYT5, SYT9, TACC1, TACC2, TAF1D, TAF7, TAFA1, TAFA2, TANC2, TARS1, TAX1BP1, TBC1D15, TBC1D19, TBC1D22A, TBC1D32, TBC1D4, TBC1D5, TBC1D8, TBC1D9, TCAF1, TCERG1, TCERG1L, TCF25, TCF4, TCF7L2, TEC, TENM3, TENT4A, TENT5A, TERF2IP, TES, TFCP2L1, TFEB, TFRC, TGFBR3, TGOLN2, THAP6, THRB, THUMPD1, TIA1, TIAM1, TIMP1, TIPARP, TJP1, TLE5, TLN1, TLN2, TM4SF4, TM9SF2, TMBIM6, TMED10, TMED7, TMEM106B, TMEM108, TMEM132A, TMEM132B, TMEM132C, TMEM132D, TMEM14B, TMEM150C, TMEM163, TMEM181, TMEM236, TMEM248, TMEM259, TMEM260, TMEM263, TMEM33, TMEM51, TMEM59, TMEM63C, TMOD1, TMTC2, TMX3, TMX4, TNFRSF19, TNIK, TNR, TNRC6A, TNS1, TOB2, TOLLIP, TOM1L2, TOMM20, TOP1, TOP6BL, TOPORS, TOR1AIP2, TOX, TP53I13, TP53INP1, TPCN1, TPM1, TPM4, TPP1, TPST1, TRAK2, TRAPPC12, TRAPPC9, TRERF1, TRIB3, TRIM13, TRIM2, TRIM44, TRIM66, TRIM9, TRIO, TRIP11, TRMT11, TRMT9B, TRPM3, TSC22D2, TSHZ2, TSHZ3, TSPAN3, TSPAN5, TSPAN9, TSPEAR, TSPYL2, TTC17, TTC28, TTC39C, TTC7B, TTLL7, TTR, TUT7, TVP23C, TXNDC11, TXNRD1, TYW1, TYW1B, UBAC2, UBC, UBE2B, UBE2D3, UBE2E2, UBE2G2, UBE2K, UBE2L3, UBE2N, UBE2V2, UBE3C, UBE4B, UBTD1, UBTF, UBXN4, UFM1, UGDH, UMAD1, UNC13A, UNC13B, UNC5C, UNC5D, UNC79, UPF1, UPP2, USF2, USH1C, USO1, USP22, USP25, USP36, USP38, USP7, USP9Y, UTP18, UTRN, VAC14, VASP, VAT1L, VAV2, VAV3, VDAC1, VEGFA, VEZF1, VGF, VMP1, VOPP1, VPS29, VPS35, VPS37B, VTI1A, VWA5B2, VWA8, VWC2L, VWDE, WARS1, WASF3, WDFY2, WDPCP, WDR12, WDR13, WDR25, WDR45B, WDR59, WDR7, WIPF2, WIPI2, WLS, WNK1, WNK2, WSB1, WSCD2, WWC1, WWOX, XBP1, XDH, XG, XIAP, XKR4, XKR6, XPO1, XPR1, XRCC6, YARS1, YPEL5, YTHDC1, YTHDF3, YWHAE, YWHAH, YWHAQ, YWHAZ, ZBED5, ZBTB10, ZBTB11, ZBTB20, ZBTB21, ZC3H12B, ZC3H3, ZC3HAV1, ZC4H2, ZCCHC8, ZCWPW2, ZDBF2, ZDHHC20, ZFAND5, ZFC3H1, ZFHX3, ZFP91, ZFYVE28, ZGRF1, ZHX1, ZHX2, ZHX3, ZKSCAN1, ZMAT4, ZMIZ1, ZNF10, ZNF141, ZNF235, ZNF248, ZNF253, ZNF331, ZNF385D, ZNF445, ZNF516, ZNF608, ZNF609, ZNF66, ZNF706, ZNF710, ZNF780B, ZNF800, ZNRF1, ZPLD1, ZRANB2, ZSWIM5, ZSWIM6

Column: 13073_2023_1179_MOESM3_ESM.xlsx-alpha_nuc-Gene
Caption: weaker in the snRNA-seq for α-, β-, and γ-cells (Fig. 2F, H, Additional file **3**)  Additional file 3: Data S2. Differentially expressed genes in the different human islet cell clusters from the snRNA-seq studies in vitro
Genes (625): A1CF, AACS, ABCA5, ABCC8, ABI2, ABTB3, ACBD6, ADAMTS2, ADCY2, ADCYAP1, ADGRG5, ADGRV1, AFF1, AGBL4, AKT3, ALCAM, ALDH1A1, ANK3, ANKRD12, ANKRD17, ANKRD36C, ANKRD6, ANKS1B, ANKUB1, APBA1, APP, ARB2A, ARFGEF3, ARHGAP26, ARHGAP44, ARHGEF28, ARID1B, ASAP1, ASXL3, ATF3, ATM, ATP1B3, ATP2A3, ATRNL1, ATRX, AUTS2, BAZ2B, BBS9, BBX, BCAS2, BCAS3, BMERB1, BMP5, C1orf21, CACNA1A, CACNA1D, CACNA2D1, CACNB2, CACNG4, CADM1, CADPS, CALD1, CAMK1D, CAMK2G, CAMKK1, CAPN13, CAPZB, CASR, CCSER1, CD99, CD99L2, CDC42EP3, CDH1, CDH22, CDK14, CDK8, CDKAL1, CENPC, CHD7, CHD9, CHGB, CHKA, CHL1, CIROZ, CLASP2, CMTM8, CNIH3, CNKSR3, CNTN4, CNTN5, COL27A1, COMMD10, COTL1, COX7A2L, CPD, CPE, CPNE8, CPQ, CRACD, CRADD, CRYBA2, CRYBG3, CSGALNACT1, CSTPP1, CTNNA2, CTNNA3, CYYR1, DAB1, DACH1, DACH2, DAPK1, DAPK2, DENND5B, DGKB, DGKD, DLG2, DMD, DMXL1, DNAH14, DNAJC1, DNM3, DOCK10, DOCK3, DOCK4, DOP1B, DPH6, DPP6, DSCAM, DST, DYM, DYNC1H1, DYNC1I1, EDARADD, EFNA5, EGR3, EHBP1, EIF4G3, ELAVL4, ELL2, ELMO1, ELP4, ENOSF1, ENTREP2, EPAS1, EPB41L1, ERO1B, ESR1, ESRRG, EXOC4, EXOC6B, EZR, FAM110B, FAM13A, FAM149A, FAP, FBXL17, FBXO17, FER, FGD4, FGF12, FGF14, FGFR1, FHIP1A, FHIT, FMN1, FMN2, FMNL2, FNDC3B, FNIP1, FNIP2, FOCAD, FOSB, FOSL2, FOXJ3, FOXO1, FOXP2, FRMD4B, FSTL4, FSTL5, FTL, FTO, FUT8, FXYD2, G6PC2, GAD2, GALNT13, GCG, GCGR, GCH1, GDAP1, GLCCI1, GLI3, GLIS3, GLP1R, GLRA1, GLS, GNAS, GOLGA8A, GOLGA8B, GOLGB1, GPATCH2L, GPC6, GPHN, GPM6A, GPR137B, GPR158, GPSM1, GRAMD4, GRB10, GRIA3, GRIA4, GRIN2A, GSE1, GSK3B, GSN, GTF3C1, HADH, HAP1, HDAC9, HECW2, HERC2, HERC4, HIVEP2, HMGCLL1, HNRNPA2B1, HOOK2, HS6ST3, IAPP, IDI1, IGF1R, IGSF11, IMMP2L, INHBA, INPP4B, INS, INVS, IQSEC1, IQSEC3, IRS2, IRX2, ITGB1, ITPR1, ITPR2, ITPR3, JMJD1C, JUN, KANSL1, KAT6B, KCNB2, KCND3, KCNG3, KCNH1, KCNH7, KCNIP1, KCNJ3, KCNJ6, KCNK16, KCNMB2, KCTD8, KIAA1549L, KIF1A, KIF5C, KIRREL3, KLHL29, KMT2C, L3MBTL4, LDB2, LDLRAD3, LDLRAD4, LINGO2, LMCD1, LMNA, LMNTD1, LONP2, LOXL4, LRFN2, LRMDA, LRRFIP1, LRRTM3, LSAMP, MACC1, MACROD2, MAFA, MAGI2, MAML2, MAML3, MAMLD1, MAN1A2, MAP1B, MAP2, MAST4, MBD5, MBNL1, MBOAT4, MCC, MCF2L2, MCTP2, ME1, ME3, MED13L, MED27, MEIS1, MEIS2, MGAT4A, MIS18BP1, MKLN1, MLIP, MLXIPL, MMP16, MOB1B, MRC1, MT-CO1, MT-CO2, MT-CO3, MT-CYB, MT-ND1, MT-ND2, MT-ND4, MT-ND5, MT-ND6, MTMR7, MTUS2, MUC13, MYCBP2, MYH10, MYH14, MYO10, MYO1D, MYO3A, MYT1L, N4BP2L2, NAALADL2, NALCN, NALF1, NAV3, NBEA, NBEAL1, NCKAP5, NCOA2, NDRG1, NECTIN3, NEDD9, NEGR1, NEO1, NEXMIF, NHS, NKX6-1, NLGN1, NPTX2, NR3C1, NR3C2, NR4A1, NR4A2, NR4A3, NRG1, NRG3, NSMCE2, NTN1, OGT, OPRD1, OSBPL8, PAK3, PALLD, PALM2AKAP2, PAPPA2, PARD3, PATJ, PCCA, PCDH7, PCLO, PCNX2, PCSK1, PCSK1N, PCSK2, PDE10A, PDE3A, PDE3B, PDE4DIP, PDE8A, PDE8B, PDK3, PDK4, PDX1, PDZD2, PDZRN3, PEAK1, PER1, PER3, PFKFB2, PHF14, PHF21A, PHTF2, PI4KA, PIAS1, PIK3C2A, PILRB, PIR, PKIB, PLAGL1, PLCB1, PLCB4, PLCE1, PLCG2, PLCL2, PLCXD3, PLEKHA5, PLEKHA6, PLPPR1, PLXDC2, POLR2J3, POU6F2, PPL, PPM1E, PPM1L, PPP2R2B, PPP2R2C, PRKACB, PRKAG2, PRKCA, PRKCE, PRKCH, PRKD1, PRKN, PRMT2, PRMT9, PRSS23, PRUNE2, PSD3, PSMA1, PTH2R, PTPN3, PTPRD, PTPRK, PTPRM, PTPRN, PTPRN2, PTPRT, PYROXD2, QTMAN, RAB3IP, RABGAP1L, RALGAPA2, RALYL, RAPH1, RASGEF1B, RASGRF1, RASGRF2, RASSF8, RBFOX3, RCOR3, RERE, RFX6, RGL1, RGS7, RGS9, RHOBTB3, RIMBP2, RNF130, RNF144A, ROBO1, ROBO2, ROR1, RORA, RPS6KA3, RUFY3, RUNX1T1, RYR2, SAMD11, SAMD12, SAMD3, SAMD4A, SCD5, SCG2, SCGN, SCLT1, SCTR, SDK1, SEMA6A, SEMA6D, SEPTIN9, SETBP1, SGCD, SGIP1, SH3RF1, SHISAL2B, SHPRH, SHTN1, SIPA1L1, SIPA1L2, SIPA1L3, SLC20A2, SLC24A3, SLC2A13, SLC30A8, SLC35F4, SLC38A4, SLC4A10, SLC4A7, SLC6A6, SLC7A2, SLC8A1, SLCO1A2, SLCO3A1, SMOC1, SMYD3, SNAP25, SNED1, SNTG1, SNTG2, SOBP, SON, SORBS1, SORL1, SOX4, SOX5, SOX6, SPAG16, SPATA13, SPATS2L, SPC25, SPIDR, SPIRE1, SPOCK3, SPTBN1, SPTBN4, SQSTM1, SST, ST3GAL5, ST6GALNAC5, STARD13, STAT4, STK32A, STK32B, STK33, STX1A, STXBP5L, STXBP6, SUSD4, SUSD6, SYBU, SYNDIG1, SYNE2, SYT13, SYT14, SYT16, TANC2, TBC1D22A, TBC1D4, TBC1D5, TBL1X, TBL1XR1, TCERG1L, TCF4, TCF7L2, TENM3, TENM4, TFRC, TGFBR3, TIMP2, TJP2, TLE1, TM4SF4, TMEM108, TMEM132B, TMEM150C, TMEM163, TMEM164, TMEM178B, TMEM181, TMEM236, TMEM65, TNIK, TNRC6A, TNS1, TPM1, TPM4, TPST1, TRAPPC9, TRIM2, TRIM44, TRMT11, TRPM3, TRPS1, TSHZ2, TSHZ3, TSPAN5, TTC17, TTC28, TTLL7, TTR, TVP23C, TXNDC11, TXNRD1, UBE3A, UBE3C, UCHL1, UMAD1, UNC13B, UNC5B, UNC5D, UNC80, USH1C, USP25, USP34, UTRN, VAT1L, VAV3, VEGFA, VGF, VMP1, VWA8, VWC2L, VWDE, WDPCP, WLS, WSCD2, WWC1, XPR1, ZBTB20, ZC3H3, ZDHHC14, ZEB1, ZFHX3, ZNF248, ZNF292, ZNF331, ZNF385D, ZNF638, ZNF91, ZNRF1
